Paper: PMC4224968
Source: Rummagene, which extracts columns of genes from supplementary tables. Genes are given as human symbols even where the study used another organism, and not in the table's order.

Column: v1.xml-Table_2-Mutation
Genes (19): EZH2, ASXL1, KRAS, STAG2, RUNX1, U2AF1, DNMT3A, SMC3, ZRSR2, JAK2, MPL, NF1, SRSF2, SETBP1, PTPN11, TET2, ETV6, SF3B1, RAD21
